Gene lists read by software from the paper's tables and supplementary files (Rummagene). Names were converted to human gene symbols, whatever the organism studied; row order is not kept.

Genes (10): CACNA1C, SLC12A2, SLC4A4, SLC9A1, TLX2, TRPA1, TRPC1, TRPM2, TRPV1, TRPV4
Column: ad-15-4-1748.nxml-Table_2-Ion_channel_transporter

Paper: PMC11272208
